Source: Rummagene, which extracts columns of genes from supplementary tables. Genes are given as human symbols even where the study used another organism, and not in the table's order.

Genes (92): ACTB ADAR APC ATP5MK AXIN1 AXIN2 BCL9 BTRC CASP2 CCND1 CCND2 CCND3 CDH1 CDH3 CDKN1A CSNK1G1 CSNK2A1 CTBP1 CTNNB1 DAAM1 DAB2 DACT1 DKK1 DKK3 DVL2 EIF4E ELAC1 FGF20 FGF9 FOXN1 FOXO1 FOXO3 FRZB FZD1 FZD2 FZD5 FZD8 GADD45A GAPDH GSK3A GSK3B GTSE1 HDAC9 HNF4A ID2 JAG1 JUN KREMEN1 LDLR LEF1 LRP5 LRP6 MAP3K7 MAPK10 MET MINPP1 MMP7 MRPL58 MYC NKD1 NLK NPPC POLR2A PPARD PPIA PPP2CA PPP2R1A PPP2R5E PRKCA PRKCE PYGO1 RAC1 RARS1 SOX17 TBP TBXT TCF4 TCF7 TCF7L1 TCF7L2 TNFRSF11A TOP2B VEGFC WIF1 WNT1 WNT10A WNT11 WNT16 WNT2B WNT3A WNT4 WNT5B
Column: main.nxml--Gene; main.nxml--Ensembl_Gene_ID
Caption: were designed for 96 human transcripts. The genes and primer sequences are given in **Table 1**  Genes and primer pairs for the assays used in this studyENSG00000075624ENSG00000160710ENSG00000134982ENSG00000103126ENSG00000168646ENSG00000116128ENSG00000166167ENSG00000106144ENSG00000110092ENSG00000118971ENSG00000112576ENSG00000039068ENSG00000062038ENSG00000124762ENSG00000169118ENSG00000101266ENSG00000159692ENSG00000168036ENSG00000100592ENSG00000153071ENSG00000165617ENSG00000107984ENSG00000050165ENSG00000004975ENSG00000151247ENSG00000141642ENSG00000102678ENSG00000078579ENSG00000109101ENSG00000150907ENSG00000118689ENSG00000162998ENSG00000157240ENSG00000180340ENSG00000163251ENSG00000177283ENSG00000116717ENSG00000111640ENSG00000105723ENSG00000082701ENSG00000075218ENSG00000048052ENSG00000101076ENSG00000167862ENSG00000115738ENSG00000101384ENSG00000177606ENSG00000183762ENSG00000130164ENSG00000138795ENSG00000162337ENSG00000070018ENSG00000135341ENSG00000109339ENSG00000105976ENSG00000107789ENSG00000137673ENSG00000136997ENSG00000140807ENSG00000087095ENSG00000163273ENSG00000181222ENSG00000112033ENSG00000196262ENSG00000113575ENSG00000105568ENSG00000154001ENSG00000154229ENSG00000171132ENSG00000171016ENSG00000136238ENSG00000113643ENSG00000164736ENSG00000164458ENSG00000112592ENSG00000196628ENSG00000081059ENSG00000152284ENSG00000148737ENSG00000141655ENSG00000077097ENSG00000173915ENSG00000150630ENSG00000156076ENSG00000125084ENSG00000135925ENSG00000085741ENSG00000002745ENSG00000134245ENSG00000154342ENSG00000162552ENSG00000111186

Paper: PMC3562442
